Gene lists read by software from the paper's tables and supplementary files (Rummagene). Names were converted to human gene symbols, whatever the organism studied; row order is not kept.

Genes (9): ATAD2B BAZ2A BAZ2B BRD1 BRD7 BRD9 CECR2 CREBBP EP300
Column: v1.xml-Table_8-Protein_1

Genes (8): BPTF BRPF1 BRPF3 KAT2A KAT2B SMARCA2 SMARCA4 TRIM24
Column: v1.xml-Table_8-Protein_2

Paper: PMC6993113
